Paper: PMC5788352 (part 2 of 4)
Gene lists read by software from the paper's tables and supplementary files (Rummagene). Names were converted to human gene symbols, whatever the organism studied; row order is not kept.

Column: pone.0191701.s005.xlsx-S1_Focal_sCNAs-Unnamed_68
Genes (38): SORCS2, PRKDC, GSTM4, MME, CHRNB3, TPSD1, TCL1B, GTF2H2, PLCH1, PCF11, SCAMP4, SH3GL2, SLC2A4, C14orf180, BBS1, TMED7, DCTPP1, C1QTNF12, RSBN1L, MEPCE, ULK1, CDH12, LYST, SBNO2, PAXX, UBE2R2, HLA-DPB1, SAMD10, AMY1B, SSNA1, SUMO1, CYP2B6, HSPG2, NTF3, PRELID1, RRP1, NAPRT, TTBK1

Column: pone.0191701.s005.xlsx-S1_Focal_sCNAs-Unnamed_69
Genes (37): AMY1C, HTR1D, MROH1, SIK1, OLR1, PEX2, HES5, SLC1A1, KDM4B, ELAPOR2, SOX15, CHRM3, PTPRQ, GDPD3, CLU, SRRM2, SLC12A9, UVSSA, WIPF1, SMU1, CDH18, GSTM5, ABHD16B, TNIK, GZMA, CCND1, CD200, RASAL1, TPRN, CNTN5, ADAT3, ISOC1, TLX3, EDF1, RRP36, SLC33A2, PSMG1

Column: pone.0191701.s005.xlsx-S1_Focal_sCNAs-Unnamed_70
Genes (37): GZMK, MAPKAPK5, BDNF, SMARCA2, HTR6, GLT6D1, RAB2A, CDK7, ZFR2, UBAP2, SEMA3D, RHPN1, SLC35F2, PDE3A, WWTR1, SMURF1, PAGR1, MYLK, AMY2A, SYNJ1, PRR16, COPA, COX6C, LMNTD2, VAMP2, CYP2F1, HLA-DQA1, GTF2B, DPM2, KCNK17, KCNIP1, ZFYVE28, TPSG1, TECPR2, FZD7, GRIN3B, RNF223

Column: pone.0191701.s005.xlsx-S1_Focal_sCNAs-Unnamed_71
Genes (36): COMMD10, MCM3AP, CR1, ID3, RBBP8NL, OR2S2, TP53, HEXB, CAVIN2, CDO1, AMY2B, RAD21, CXCR5, NCK1, GOLGA5, PDE6H, HMGCS2, CYSRT1, HLA-DQA2, ABCC10, PIP5K1C, ZNF768, TIPARP, AFAP1, CRH, FUBP3, TOP1MT, DENR, ZNF354C, SNAPC3, MOSPD3, RAB26, HEPACAM2, JSRP1, DBP, RAB39A

Column: pone.0191701.s005.xlsx-S1_Focal_sCNAs-Unnamed_72
Genes (38): PIK3C2G, SERPING1, ATXN7L3B, MYORG, HINT1, ZNF668, MOB3A, TEK, TNIP2, APCS, CR1L, RAPGEF6, GIGYF1, HSD3B1, OASL, DECR2, ARHGAP45, NDUFB4, HLA-DQB1, CDX1, RPL26L1, TNFRSF9, ABCG1, CTSB, FBLN5, LSM14B, UBE2G1, CRACR2B, KLC4, SYTL2, DMPK, ARHGEF26, LYPD2, HAT1, CLIC3, LCN15, FAM133B, RP1

Column: pone.0191701.s005.xlsx-S1_Focal_sCNAs-Unnamed_73
Genes (38): ERAP1, IFT22, TMEM80, AGPS, ANKRD49, STEAP2, ADCK5, CYC1, PRB1, CR2, LKAAEAR1, HLA-DQB2, TRPV1, GTF3C5, TJAP1, MRNIP, SHC2, DMWD, CLDN11, HSD3B2, DYNLL1, AJM1, MISP, TESK1, HMGCR, STMN1, GPR160, ARMC5, APOA2, ANKRD65, CAPN5, URB1, SCX, GBA2, RPL7, CETN3, SIVA1, HAUS3

Column: pone.0191701.s005.xlsx-S1_Focal_sCNAs-Unnamed_74
Genes (35): SRSF9, ANO9, CRP, LRRC26, PHAX, CRYZL1, HMGCS1, P2RY1, ECH1, TLN1, RABEP2, CYP46A1, CHD1, CYP3A43, CCDC166, YWHAE, POLR1E, ELMOD1, RPL30, PRKRA, PLK5, HLA-DRA, DDX41, TEX22, GTF3C4, FASLG, PRB3, LCK, GNAT3, KCNMB3, FOXP4, IGSF3, TSNARE1, CYP7A1, TIMM13

Column: pone.0191701.s005.xlsx-S1_Focal_sCNAs-Unnamed_75
Genes (34): TPM2, ARF1, HSD17B4, RPS20, NOL6, C2CD4C, CSRP1, KLHDC3, LCN9, CCN1, CYP11B1, MED27, ZNF232, SOX8, NOP16, DAZAP1, KDM4D, SERP1, MEGF8, PRB4, CNTN3, GRPEL1, HSD3B7, HLA-DRB1, MAPK15, PAPOLA, SLC25A12, DOP1B, HRK, C20orf204, MATN1, CKMT2, ZNF655, MRPL49

Column: pone.0191701.s005.xlsx-S1_Focal_sCNAs-Unnamed_76
Genes (32): KLF7, AMDHD2, HSPA4, SDC2, PCCB, CTSE, TAF8, KRTAP12-2, ZNF707, B4GALNT4, OR1A1, GIN1, CYP11B2, RHOC, PTPN21, HLA-DRB5, PVRIG, SLC49A3, NSG2, MFAP2, KCNA2, TYRP1, ERCC8, PTGES, KCNE2, ZNHIT2, DCAF10, EMP3, PRH1, LRRD1, TMEM126B, GOLIM4

Column: pone.0191701.s005.xlsx-S1_Focal_sCNAs-Unnamed_77
Genes (34): GPR171, MPPED2, C19orf25, KCNA3, OLIG2, OR1D5, TNFRSF12A, CD55, GATD1, LCNL1, ERCC1, VCP, FGF22, YPEL3, TMEM278, AP3S1, CNTNAP3, HCAR3, PTCRA, SMCO4, TRIM36, PRH2, GAL3ST4, TMEM175, MTHFR, HTR1A, UIMC1, RALGPS1, SDCBP, RCOR1, ADAM23, PFN2, KRTAP12-1, ARNT

Column: pone.0191701.s005.xlsx-S1_Focal_sCNAs-Unnamed_78
Genes (36): OR1E1, RAB24, HIP1R, SACK1H, SFRP1, CLTB, PTHLH, DRC5, ZBTB42, IL3, DHX9, KRTAP10-10, ABLIM2, DECR1, ASTN1, FNDC10, TJP3, ATOSB, PACS2, TRIM49, SERPINI1, NRP2, KRTAP5-1, KCNA10, ATP8B3, NBL1, PRKRIP1, TLCD3B, VLDLR, SCHIP1, ADAMTSL2, MYRF, POLR3K, RIOK2, ERCC2, HLA-E

Column: pone.0191701.s005.xlsx-S1_Focal_sCNAs-Unnamed_79
Genes (33): NMRK2, COX7C, PIWIL1, KCNC4, OR1E2, CIMIP2A, SERPINC1, PTMS, ORAI2, FEM1C, SLC20A2, VPS26C, CBARP, SPNS1, MSRB1, NMD3, SPATS1, PPP1R13B, CFLAR, DPT, CEP126, TMEM258, HLA-F, IL4, PPP1R26, NPPA, SERPINI2, NEURL1B, ZCCHC7, DEFA1, ERF, RECK, KRTAP5-3

Column: pone.0191701.s005.xlsx-S1_Focal_sCNAs-Unnamed_80
Genes (33): COMMD2, KAT8, SNAI2, EIF2D, IL5, OR2AE1, SOHLH1, NPPB, TMEM128, PIK3CA, STK17B, CRHBP, HLA-G, ZFP41, ANKRD20A1, DAGLA, KCND3, UHRF1, OR1G1, PTPN6, CABP1, KRTAP5-4, GNG13, ARHGAP20, DEFA3, ATF3, B3GALT5, FBL, FAM193B, MPDZ, SEC16A, CDC42SE2, DICER1

Column: pone.0191701.s005.xlsx-S1_Focal_sCNAs-Unnamed_81
Genes (37): RSPH9, WDR4, SNTB1, ATP1A1, CREBZF, KCTD5, GPIHBP1, HINT2, HAPLN1, CALCA, ZNF518B, IL6ST, CDK11A, TSC22D4, PTPRO, TMED9, FLRT2, PIK3CB, CIMAP1D, ZNF608, NFATC2IP, SLC39A3, IFITM5, KRTAP10-4, DEFA4, NCOR2, HFE, MOV10, CER1, ETFB, POC1B-GALNT4, OPRD1, ELF3, GTF3C3, SH2D3C, ZNF639, OR3A3

Column: pone.0191701.s005.xlsx-S1_Focal_sCNAs-Unnamed_82
Genes (34): CALCB, PLAA, LRRC73, SLC25A11, NRBP2, DEFA5, KIF26A, FTCD, ADAMTSL5, CARD18, ELK4, PLD1, KRTAP10-6, ETV2, RSRC1, CDHR2, HCFC1R1, CFAP119, PEX5, ATP1A2, CIRSR, SPMAP2, LCN10, IL7R, MSH4, WSCD2, SPMIP6, TRIM56, SLC35E2B, SEMA6A, PAFAH2, LAMC3, SPAG1, CSF1R

Column: pone.0191701.s005.xlsx-S1_Focal_sCNAs-Unnamed_83
Genes (34): GRHPR, ARRDC3, PZP, SART3, PEX5L, FCAR, ZBTB7A, IL9, LYSET, PLOD2, TMEM129, CAPN1, ATP1A4, DEFA6, TUBB4B, STK3, PIGO, ZNF394, LUC7L, SPDL1, STPG3, NGF, CCDC90B, EPHX1, PAX7, BZW1, WDR97, IFITM10, NDUFS7, KRTAP10-7, CSF2, DOC2B, HSF2BP, ZNF764

Column: pone.0191701.s005.xlsx-S1_Focal_sCNAs-Unnamed_84
Genes (33): TAF2, RAD52, KNTC1, KRTAP10-9, ORAI3, GAS7, OR4F29, SELENOT, NHP2, PEX10, PLS1, RGP1, IL13, ARHGEF39, NRARP, NHLH2, TLK1, ATP1B1, UBAC1, MRFAP1, CARS1, FCGRT, TBC1D24, CSNK1A1, EPB41L4A, PEAK3, RRP1B, CATSPERQ, DEFB1, HMGA1, EPRS1, FZR1, CCDC81

Column: pone.0191701.s005.xlsx-S1_Focal_sCNAs-Unnamed_85
Genes (33): RNF130, ABI2, IRF1, DIP2A, OLFM1, KRTAP10-1, NOTCH2, MLEC, ESRRG, OARD1, MELK, ONECUT3, DEFB4A, SIRT6, KDM5A, TCEA1, KRTAP5-5, CASP1, CASKIN1, RNF224, HSPA1A, CSNK1G3, PRRT2, SPATC1, AASDHPPT, ERAP2, PLSCR1, PEX14, SCARF1, SLC25A51, ATP2B4, P2RY13, TRIM4

Column: pone.0191701.s005.xlsx-S1_Focal_sCNAs-Unnamed_86
Genes (34): DPYS, KRTAP10-11, F5, MYL10, CALCRL, FLT3LG, TADA2B, POFUT2, NRAS, GPR132, GPR87, ATP5PB, KIAA1191, MEX3D, VCAN, ZER1, FBXL17, PGD, ELOC, CASP4, KRTAP5-2, CRAMP1, STX1B, KIF6, PIAS4, RECQL, HSPA1B, TMEM8B, MMP27, ISL1, GIT2, RUSC2, TNK1, PLXNA1

Column: pone.0191701.s005.xlsx-S1_Focal_sCNAs-Unnamed_87
Genes (35): MAFA, ZBTB5, ICOSLG, F13B, CASP5, TNFSF13, LSM7, DPYSL2, YTHDC2, POU1F1, PIK3CD, RAB40C, AGPAT2, TAF1L, MFN1, ERGIC1, TSPO2, TERF1, KRTAP10-2, TMEM135, SCNN1A, OVGP1, NKX2-5, AVPR1B, UBE2E3, FOSB, NUAK1, SERPINA10, SGF29, COL26A1, HTRA3, PRSS57, HSPA1L, ITGA1, KRTAP5-6

Column: pone.0191701.s005.xlsx-S1_Focal_sCNAs-Unnamed_88
Genes (35): ITGA2, KRTAP10-5, GLRX5, LINGO3, KLF10, HSP90AB1, PDZK1, MUC17, POMT1, ZNF689, TAF1D, RNF208, CTNNA1, UNC5CL, PPP2R3A, MRFAP1L1, C8orf82, MORC3, FPR1, ARID3C, PLA2G2A, CAT, MYNN, FCER1A, BCL9, PGAP6, GRAMD2B, TNFSF12, MBD3, CLK4, RBM19, DUSP4, PUM3, ST8SIA1, MTX2

Column: pone.0191701.s005.xlsx-S1_Focal_sCNAs-Unnamed_89
Genes (33): NCKAP1, PRKCI, CLDN14, FCER1G, TPD52, E2F5, EVL, RNF10, CLNK, FPR2, PLA2G5, TM4SF5, LRRC24, KCNN2, IL17A, EIF5A2, DNLZ, BGLAP, RPP25L, DYNC2H1, ENTR1, TENM2, GNE, MCTP1, CBL, TMEM219, CHTF18, MIER2, KRTAP10-8, BHLHA15, CTNND2, TREML4, SLC2A3

Column: pone.0191701.s005.xlsx-S1_Focal_sCNAs-Unnamed_90
Genes (32): PLOD1, PCSK4, CCDC82, KIF2A, SH2B3, ITPR3, EVC2, FIMP1, BRDT, ZSCAN25, SUCNR1, NUDT12, DAB2, RPL7L1, PRKAB2, EEF1D, FCGR2A, SERPINH1, RCL1, SLC6A12, PRSS22, RAPGEF4, TRHR, KRTAP10-3, CNOT6, NOXA1, USP6, SPATA31G1, PROS1, GSKIP, BACE2, FPR3

Column: pone.0191701.s005.xlsx-S1_Focal_sCNAs-Unnamed_91
Genes (34): NSD1, ARPC3, USP20, PRKACB, INS-IGF2, TNPO1, RABEP1, FTL, SLC6A13, ZBED8L, TRPS1, FCGR2B, TOPORS, SPATA9, TREML1, EGR3, PDGFD, C2CD2, FASTKD2, DAP, C4BPA, PTX3, CINP, MROH6, OTOP1, EXOSC10, LXN, KRTAP12-3, KIFC1, RNF38, FAM174C, GSG1L, MLST8, CCKBR

Column: pone.0191701.s005.xlsx-S1_Focal_sCNAs-Unnamed_92
Genes (34): DBN1, ZNF595, KCNAB3, SATB2, KRTAP12-4, LECT2, RAP2B, PKN2, SIGMAR1, CCNL1, EIF4EBP1, ZNF785, PLEKHJ1, FCGR3A, PPP1R35, ARHGAP42, SLC27A4, LTA, MUC5B, C4BPB, GLIPR2, ASB2, RHBDF1, FUT1, CD3D, PPP1R8, SCX, TTPA, TTC34, MPHOSPH9, GMCL2, TSSK1B, DNMT3L, SLCO1A2

Column: pone.0191701.s005.xlsx-S1_Focal_sCNAs-Unnamed_93
Genes (31): FEM1A, RARRES1, CD3E, DMXL1, PRKCZ, CPSF2, DMTN, LTB, SLC35B2, ZNF688, KRTAP10-12, CAMKK2, JAKMIP1, LIFR, GPC2, UBE2V2, MMP25, WDR5, PLSCR2, AURKB, RMND5B, SF3B1, TMEM126A, ARB2A, FUT2, PSMA5, CACNA1E, SOX5, CREB3, DONSON, FCGR3B

Column: pone.0191701.s005.xlsx-S1_Focal_sCNAs-Unnamed_94
Genes (31): GIPR, VAMP1, GLP2R, PTGER3, ZNF268, TRMT10B, EPHX2, MCM3, CACNA1S, MROH1, DCUN1D5, UNC13B, STAP2, RASA2, PLSCR4, HUNK, ADGRV1, LMNB1, FAM53A, RANBP17, PRSS36, CD3G, PTAFR, LRWD1, CIAO3, KCNK10, SPACA9, FH, COL14A1, DHFR, TMEFF2

Column: pone.0191701.s005.xlsx-S1_Focal_sCNAs-Unnamed_95
Genes (29): NTN1, RAP1GAP, FAM185A, MRPL47, GPI, ZBTB21, ADAMTS13, TEAD4, TRMT44, UQCRB, PANK3, MOB4, RBP1, SLF1, TRAFD1, CDCA4, CRIP3, BTBD2, DIAPH1, LNPEP, ZNF48, MDFI, CAPN2, PTGFR, MSANTD4, CD5, FMO1, DMRT2, CLN8

Column: pone.0191701.s005.xlsx-S1_Focal_sCNAs-Unnamed_96
Genes (30): PEX39, MEGF10, GPR4, MEA1, NCEH1, TPSB2, RBP2, STX8, CAPZA1, VDAC3, DNAH5, LOX, TMED2, CACFD1, PTGFRN, TNFRSF1A, PIGP, RNF126, CD6, ZBTB49, EXT1, FMO2, RHCE, IL27, BTNL8, RRAGA, FBXL13, MAML2, NRDE2, GORASP2

Column: pone.0191701.s005.xlsx-S1_Focal_sCNAs-Unnamed_97
Genes (29): DOK3, CASQ1, YJU2, UBASH3A, HS3ST6, TMEM151B, MEP1A, EXTL3, GPR32, TMEM130, FMO3, KCTD13, ERP29, RHD, IFT80, TSLP, TPI1, ATG2B, SPATS2L, ZNF721, CCL27, ABCD3, RPH3AL, FAM219A, SLC2A6, YWHAZ, DOCK2, RHO, CFAP300

Column: pone.0191701.s005.xlsx-S1_Focal_sCNAs-Unnamed_98
Genes (28): PSIP1, SLC7A14, MAN1B1, MYDGF, FFAR1, EYA1, RABGGTB, KAT6A, CCDC107, ZNF718, FXR2, ROBO1, NYAP1, RIPPLY3, CEP295, DPYSL3, CKAP4, HIBCH, FMO4, ZFP2, PDIA2, ASPHD1, TULP3, MICB, RPA2, CASQ2, UBR7, MACIR

Column: pone.0191701.s005.xlsx-S1_Focal_sCNAs-Unnamed_99
Genes (28): LYRM7, CD1A, ZC3H12C, DOLK, RUFY1, RPL11, FFAR3, FABP4, GNB4, INSL6, SCX, FMOD, FZD6, VWF, ZNG1E, PYDC1, RAP1A, DRD1, CNPY4, UNKL, CFAP184, C6orf132, GCN1, MPDU1, BRWD1, ROBO2, MLN, NCLN

Column: pone.0191701.s005.xlsx-S1_Focal_sCNAs-Unnamed_100
Genes (25): RPL22, ALKBH8, NSMAF, CD1B, C16orf54, SLC26A2, CCDC166, ZMAT3, PPP4R3A, SLC25A46, OLA1, POLR2J2, RPL24, SPAG7, FFAR2, FNBP1, FABP5, NR5A2, MOCS1, ANKRD18A, CPEB4, SLC37A1, SDS, FGF23, SPPL2B

Column: pone.0191701.s005.xlsx-S1_Focal_sCNAs-Unnamed_101
Genes (26): ACAP1, RPE65, RGS20, RAB35, HBEGF, SHD, ACKR1, SETX, PRR7, CD1C, MFSD1, GRIK5, MBLAC1, MOG, INO80E, SPATA31F1, MFAP5, BTBD7, DCTN3, PCBP3, CARD16, ICOS, RPS6KA1, PTK2B, RPN1, LMF1

Column: pone.0191701.s005.xlsx-S1_Focal_sCNAs-Unnamed_102
Genes (26): DUSP1, SLC40A1, ZNF789, GALNT2, USP5, MSH5, EIF3H, FNDC3B, C21orf58, KIAA0753, GRIN2D, SNRNP35, FDFT1, TDP1, DDI2, TMEM123, RYK, WDR18, OR4F16, PRDM6, CD1D, ZBTB43, DOK7, ANTKMT, FRMPD1, RPL5

Column: pone.0191701.s005.xlsx-S1_Focal_sCNAs-Unnamed_103
Genes (27): PDE11A, PRDM4, GLUL, PMPCA, FGFR1, SHOX2, RIPK2, KDM4C, SORT1, EBF1, REXO1, YBEY, MOGAT3, SCNN1D, CD1E, P2RY12, SLC36A4, SGSM2, MLF2, ZNF843, TRIM7, FTMT, ZNF839, FOXD4L3, MMUT, ARHGAP35, MRPS34

Column: pone.0191701.s005.xlsx-S1_Focal_sCNAs-Unnamed_104
Genes (27): CIT, SDHB, CLEC10A, KIF24, KANK1, GJC3, SPATA7, GNG4, GSK3A, EXOSC2, EFNA5, RNF212, FNIP1, PRSS53, GGH, FAT3, METRN, ZNF77, TOMM6, RPL10A, SSPN, VEPH1, GULP1, MXD3, SI, FGL1, CD2

Column: pone.0191701.s005.xlsx-S1_Focal_sCNAs-Unnamed_105
Genes (24): NEU1, NCS1, SBK1, MYBBP1A, SIAH2, SLC16A1, THOC3, GPR25, GYS1, SRSF4, THOC6, SMIM11, CD247, CACTIN, KLRC4, FNTA, TBL1XR1, IGFBPL1, EGR1, CPNE3, KCNK13, TRIM64, PWP1, NOP58

Column: pone.0191701.s005.xlsx-S1_Focal_sCNAs-Unnamed_106
Genes (25): FKBP7, C14orf132, ETF1, SKI, CD5L, ASPNAT, NAT16, PPFIBP1, SKIL, ANGPTL2, NFKBIE, KREMEN2, GUK1, RIGI, CELF5, PRPF8, FAM76B, HAS1, ZBBX, ADAM2, CHRNA6, FOXD4L4, FICD, TRIM52, STXBP3

Column: pone.0191701.s005.xlsx-S1_Focal_sCNAs-Unnamed_107
Genes (26): FZD10, SESN3, KIF1C, LYSMD3, SLC2A2, CD34, SLC2A5, PHYKPL, MIS18A, SYCP1, MSANTD1, ENHO, TRPA1, YBX3, NUP188, H3-3A, MAP3K20, SLC24A2, GATA4, DDX24, LRRC31, F2R, NFKBIL1, SNRNP25, FSD1, FOXA3

Column: pone.0191701.s005.xlsx-S1_Focal_sCNAs-Unnamed_108
Genes (25): SLCO6A1, PPIL3, CCNE2, PIWIL4, DNAJB5, SLC15A2, HNRNPL, SLC9A1, DYRK4, GABARAP, TMEM204, GEM, CFH, MLXIP, CD48, CIZ1, TLE6, UNC79, NFYA, LAMTOR4, TSPEAR, TAF13, UNC5A, F2RL1, PHC3

Column: pone.0191701.s005.xlsx-S1_Focal_sCNAs-Unnamed_109
Genes (25): ARHGAP42, ARL14, SLCO2A1, PLPPR3, CFHR1, SRM, F2RL2, DCAF12, RPH3A, NOTCH4, TBX15, DNAJC10, TEDC2, NLRP1, HPN, TRIM41, PRRC1, NELFB, POLN, EBAG9, CD53, GPRC5A, KPNA7, GFRA2, BEGAIN

Column: pone.0191701.s005.xlsx-S1_Focal_sCNAs-Unnamed_110
Genes (24): P2RX2, TGFBR3, CFHR2, MSC, GLI4, CD58, PPP4R4, HLTF, CD163, SPAG8, ARHGEF15, ASNSD1, ZNF556, SPACDR, ZNF474, PBX2, F12, KBTBD3, NSMF, SULT1A4, TAF12, BOD1, HRC, SPATA16

Column: pone.0191701.s005.xlsx-S1_Focal_sCNAs-Unnamed_111
Genes (28): FBXO10, RAP1GAP2, COL23A1, FBXO21, TRIM72, TCEA3, UFSP1, SETD4, PRMT1, CWF19L2, GPSM1, FAHD1, CENPF, GML, PEX6, FABP6, MFSD6, POU5F2, SPATA31A6, USP17L2, KCNB2, MOAP1, TSHB, MED21, UBXN6, SSR3, EIF2A, MR1

Column: pone.0191701.s005.xlsx-S1_Focal_sCNAs-Unnamed_112
Genes (23): RANBP6, ZIC4, INO80D, CYP7B1, FAM3B, FAT2, GNRH1, HLX, IL11, VCAM1, ELOA, NICOL1, SLX1A, GDF3, POGLUT3, PGC, CHI3L1, STARD4, OR4F17, SETD1B, CAMTA2, PRSS27, UBTD2

Column: pone.0191701.s005.xlsx-S1_Focal_sCNAs-Unnamed_113
Genes (26): WDR36, PGK2, FAM221B, IRF3, BOLA2, FBN2, DNAI1, KDM6B, CLSTN3, HPS3, TNFRSF1B, SCGB3A1, ANKLE2, HNRNPU, NPBWR1, INF2, FAM234A, AMOTL1, TF, WNT2B, ABHD17A, RIPK4, STRADB, GBGT1, CHI3L2, MTFR1

Column: pone.0191701.s005.xlsx-S1_Focal_sCNAs-Unnamed_114
Genes (24): DOHH, DEUP1, CHIT1, GPR20, FER, OR13J1, SIT1, CUX2, CLIC6, PHF1, ACTRT3, ZZEF1, TP73, TFDP2, KCNA7, WDR12, BCL11B, CSDE1, C2CD5, EMC2, SFXN1, HSD11B1, CEP120, WDR24

Column: pone.0191701.s005.xlsx-S1_Focal_sCNAs-Unnamed_115
Genes (25): KCNC3, DNAJC28, TMEM167A, TRAF7, NCAPD2, PIM1, TNFRSF4, SEC62, GPT, SPINK4, CHML, SPDYE3, GPRIN1, RIMS2, C11orf65, EVI5, TMEM215, KLF16, FGF1, DEFB131A, GFM1, OTUB2, ZC3H15, HSPA6, WASHC4

Column: pone.0191701.s005.xlsx-S1_Focal_sCNAs-Unnamed_116
Genes (22): TM4SF4, ZBTB17, CLEC2B, SPDYE2, ZFYVE21, MBLAC2, EPCIP, DNAH7, DOT1L, ST18, CD274, KCNJ14, SMG6, GRINA, ZNF354B, MED13L, FLYWCH1, TOMM5, CDC7, FGF10, PKHD1, LYST

Column: pone.0191701.s005.xlsx-S1_Focal_sCNAs-Unnamed_117
Genes (24): SLC30A2, ABCC9, IFI16, DDIAS, POLR2J3, TOX, C5orf47, CHRM3, KCNN4, SIRT4, ZNF732, STOML2, FGFR4, TRH, TM4SF18, SLC39A10, POLH, WSCD1, GSR, MRAP, BCAR3, HAGHL, TMEM161B, KISS1R

Column: pone.0191701.s005.xlsx-S1_Focal_sCNAs-Unnamed_118
Genes (23): POU5F1, LUZP1, SRFBP1, TRPC1, ABCB9, WDR25, C5orf58, FOXD1, AK3, KIR2DL1, IL10, TTF2, PTDSS1, CTDNEP1, METTL26, CREB3L3, LPCAT3, CYP20A1, CHRNB2, CFAP298, CCDC83, MED12L, GTF2E2

Column: pone.0191701.s005.xlsx-S1_Focal_sCNAs-Unnamed_119
Genes (23): ARSK, PIK3R5, PPARD, PRDM2, UPK1B, FOXI1, RB1CC1, KLRG1, ITGA10, OR2Y1, HAS2, SPDYE6, ISCU, IRF6, MCRIP2, AGPAT3, ZG16, SYNE3, CKS1B, HDGFL2, HECW2, FAM181B, KIR2DL3

Column: pone.0191701.s005.xlsx-S1_Focal_sCNAs-Unnamed_120
Genes (25): BOLA2B, EVA1C, CLCA1, CREBRF, ELP5, DNAJC19, NRG1, LMO4, TRUB2, RIMBP2, KIR2DL4, LMNB2, GNPTG, RIDA, FAM81B, PPP1R10, CLMN, LRRC23, UBAP1, LAPTM5, FLT4, ALS2, UMPS, ITPKB, CCDC89

Column: pone.0191701.s005.xlsx-S1_Focal_sCNAs-Unnamed_121
Genes (25): UPK3BL1, ZSCAN10, PPP2R5D, ST6GALNAC4, SHPK, ZDBF2, FYB1, CHMP5, PTP4A2, KIR2DS4, CPQ, OTOL1, HNF4G, PRDM15, CATSPERB, CLRN1, CCDC112, CDC14A, BTNL9, EMG1, RAX2, ATP6V0A2, ANGPTL5, KCNH1, CLK2

Column: pone.0191701.s005.xlsx-S1_Focal_sCNAs-Unnamed_122
Genes (25): EIF3CL, ARID1A, DCP2, KIR3DL1, CORO1C, LYPLA1, AIPL1, HIGD2A, TMEM8B, TMPRSS3, HSF1, ERICH6, RHOT2, ANKRD42, CWC22, IPO8, MAPK13, KCNJ9, GABRA1, CNN3, ZC3H14, USP17L5, ZIC1, RTCA, NDOR1

Column: pone.0191701.s005.xlsx-S1_Focal_sCNAs-Unnamed_123
Genes (22): NCOA2, TOR1B, COL11A1, KCNJ10, RIN3, MPP4, HEPHL1, RNF167, IKBKB, FPGT, MRPS6, ZNF598, TTC14, LIX1, CNBP, KIR3DL2, PSMB8, EQTN, GABRA6, P3H3, MPND, FBXW8

Column: pone.0191701.s005.xlsx-S1_Focal_sCNAs-Unnamed_124
Genes (22): BNC2, NR0B2, SENP3, PPM1L, TOR2A, ADAMTS19, DGLUCY, SPDYE2B, AKAP3, PEX11B, VSTM5, NIF3L1, COPA, ZNF80, KCNK1, ATCAY, HSPB8, IL7, PSMB9, KLK1, ARFGEF1, GABRB2

Column: pone.0191701.s005.xlsx-S1_Focal_sCNAs-Unnamed_125
Genes (23): KLK2, SAP25, GABRG2, COLEC10, IMPA1, MIDN, PTK7, COL18A1, EIF4E1B, TMEM121, KCNK2, FUBP1, SLCO1B1, SPSB3, HAUS6, WDR49, OR1A2, HCAR1, ZNF148, TRIM77, MMP23B, NTMT1, CR1

Column: pone.0191701.s005.xlsx-S1_Focal_sCNAs-Unnamed_126
Genes (25): RAB7A, RAD51AP1, LAIR1, IFT81, RPUSD1, OSGEPL1, SULT1A4, POP1, AMN, IZUMO1R, DPP9, GABRP, KISS1, MMP23B, IDO1, LRRC3, LRRC34, ANKRD18B, BCL10, APTX, PHPT1, RGL2, RASGEF1C, LVRN, CR1L

Column: pone.0191701.s005.xlsx-S1_Focal_sCNAs-Unnamed_127
Genes (22): GDF9, NABP1, CNTLN, LAD1, ANAPC2, KIAA0825, FLYWCH2, KDM4E, PRPH2, DIRAS3, LAIR2, PSAPL1, FAM216A, KCNAB2, CR2, PELP1, KCNAB1, AP3M2, SPATC1L, IFI27L2, R3HDM4, EIF3E

Column: pone.0191701.s005.xlsx-S1_Focal_sCNAs-Unnamed_128
Genes (22): FOCAD, SLC16A4, EFCAB9, SETD3, SOX14, ATP5MF-PTCD1, TMEM259, TSR3, GPR150, GDNF, RAPH1, COPS5, KCNQ3, TRIM27, RANGRF, FCN3, HCFC2, CRABP2, TSPAN9, LGALS4, PKN3, LAMB3

Column: pone.0191701.s005.xlsx-S1_Focal_sCNAs-Unnamed_129
Genes (22): DTWD2, LGALS7, DPP7, WFIKKN1, STRAP, BFSP2, WWP1, CRP, SH3PXD2B, AKR7A2, CDK15, GFRA3, UBE2R2, TPGS1, LAMC1, SRSF11, SPTSSB, RHAG, CHST11, TIMM22, KCNS2, COA8

Column: pone.0191701.s005.xlsx-S1_Focal_sCNAs-Unnamed_130
Genes (21): CRYZ, REEP6, DHX36, STMN2, NOXO1, SPATA6L, LHB, SLC2A8, TMEM237, GALNT9, LAMC2, C11orf87, RING1, TAX1BP3, HHIPL1, RASSF8, LOXL2, ALDH4A1, GHR, CD101, CGGBP1

Column: pone.0191701.s005.xlsx-S1_Focal_sCNAs-Unnamed_131
Genes (23): GLRA1, SLX9, RPL22L1, LPL, DDI1, RUVBL1, FAM153A, NBEAL1, OBP2B, EIF3I, LBR, CCDC78, SMU1, RGMB, IZUMO4, CSF1, MINK1, GPN3, BRD2, PRR4, RRS1, GON7, LIG1

Column: pone.0191701.s005.xlsx-S1_Focal_sCNAs-Unnamed_132
Genes (21): B4GALT4, EIF4G3, GLRX, CDC37L1, RFESD, CSRP1, PHB2, GEMIN4, LIM2, RSPH1, ZRANB2, RNF5, SULF1, SCAMP4, LGALS8, OBP2A, ARL10, LY6E, STON2, ZG16B, GLTP

Column: pone.0191701.s005.xlsx-S1_Focal_sCNAs-Unnamed_133
Genes (23): GM2A, B3GALNT1, RPS10, MED31, KLRK1, CTBS, CHSY3, TNFRSF25, PLEKHA3, FAM181A, DENND4C, UMODL1, SPATA31A1, NAALADL2, CYP3A7-CYP3A51P, LMX1A, ADAT3, LIPE, ZFPM2, ARHGAP29, LY6H, ST6GALNAC6, OR2V2

Column: pone.0191701.s005.xlsx-S1_Focal_sCNAs-Unnamed_134
Genes (25): RPS18, ARL6IP4, STK38L, FAM170A, TNFRSF14, ZNF554, CTH, UBAP2, SNX4, HEY1, SPATA31A7, LYN, MRPS2, ZNF454, SEC22B, PAQR4, GRK6, LRP3, IGSF10, TRIM64B, TRAK2, BTBD6, LY9, PAXBP1, DERL2

Column: pone.0191701.s005.xlsx-S1_Focal_sCNAs-Unnamed_135
Genes (21): TAOK3, TRAM1, EFCAB11, MATN2, MISO1, CTSE, BOLL, ERC1, COQ4, GRIN3B, FAM174A, PLGRKT, RNF151, TNFSF10, GLOD4, CHD1L, BCAM, TNFRSF18, MARK1, GPX3, RXRB

Column: pone.0191701.s005.xlsx-S1_Focal_sCNAs-Unnamed_136
Genes (19): YBX2, CERCAM, GRIA1, TRIM59, POP5, SLCO4C1, PRR35, GABARAPL1, MCM4, ZNG1A, MRPL54, VPS52, CTSK, SPIDR, GMPS, PER3, EXOC3L4, MAG, CD46

Column: pone.0191701.s005.xlsx-S1_Focal_sCNAs-Unnamed_137
Genes (24): TICAM2, SRSF3, CLCA2, FBXL16, CTSS, LY96, ANAPC5, UBTFL1, WDR20, MAP3K6, EGFL7, SCRN3, KLHL9, ANKFY1, LRG1, IFFO1, MDM4, CCDC39, MMP16, NR1I2, NR3C1, PFN3, ZNG1F, MAP3K10

Column: pone.0191701.s005.xlsx-S1_Focal_sCNAs-Unnamed_138
Genes (21): DHRS3, MOS, SGK3, MYBPC2, NECAP1, ZNF879, ANAPC7, INPP5K, PRRX2, CARF, SKIC2, HRCT1, CD55, HS2ST1, TMIGD2, AHNAK2, SPMIP10, OR2S2, MBD4, MGST3, GRM6

Column: pone.0191701.s005.xlsx-S1_Focal_sCNAs-Unnamed_139
Genes (23): SPOUT1, RAD54B, C5orf63, MNDA, DBT, PIMREG, MSR1, SPATA31A1, H1-10, FBLL1, GTF2H2, TIPE1, TRMT61A, LRRIQ4, METTL8, TRIAP1, FGFR1OP2, VAMP3, BICDL2, CEACAM6, PDE4DIP, IFNK, SNRPC

Column: pone.0191701.s005.xlsx-S1_Focal_sCNAs-Unnamed_140
Genes (22): XAF1, CYBRD1, NT5DC3, SAMD7, LRIG2, C9orf78, WDR90, GADD45A, GZMA, DCAF13, TDRD9, CLEC4E, SRF, SNRNP40, KALRN, SIMC1, NDUFA3, OLIG1, MYORG, ZNF57, MSRA, MPZ

Column: pone.0191701.s005.xlsx-S1_Focal_sCNAs-Unnamed_141
Genes (22): SRPK1, PGAP1, DHX9, EME2, MTR, JSRP1, TCP10L, ANKRD9, MYBL1, FBXW5, GZMK, FOXD4L6, NFKBIB, RNF19A, PLPPR4, THEMIS2, GALNT8, AADACL2, VPS29, BORCS6, RIC1, SLC33A1

Column: pone.0191701.s005.xlsx-S1_Focal_sCNAs-Unnamed_142
Genes (22): GPR162, MYBPH, GPR149, TAF11, NKG7, COPB2, RBM8A, GBA2, DCAF17, AK7, MYC, DPT, MEIOB, FOXD4L5, TBC1D13, TPCN1, HARS1, H6PD, MOB3A, SLC52A1, VIRMA, LCA5L

Column: pone.0191701.s005.xlsx-S1_Focal_sCNAs-Unnamed_143
Genes (20): IFI27L1, TAP1, CNOT3, MFSD12, SSH1, NBN, MYOC, CTXN3, CHST2, PRSS33, COQ10B, SLCO1B3, ISG15, DMRT3, WRAP53, IGSF5, DPYD, PIGK, HEXB, TOR4A

Column: pone.0191701.s005.xlsx-S1_Focal_sCNAs-Unnamed_144
Genes (22): NOVA2, CLBA1, RGS22, NPW, TMEM232, PLCH2, DMRTA1, CLEC2D, PLSCR5, RHOF, MRM3, HINT1, NDUFB9, TAP2, STXBP5L, GIPC3, TSPAN2, EXD3, DR1, LNPK, SIK1, MYOG

Column: pone.0191701.s005.xlsx-S1_Focal_sCNAs-Unnamed_145
Genes (20): ECM1, RNF7, VSIG10, HK3, NPAS1, CDCA7, VPS53, PLD4, SDC3, BRICD5, POLR1E, RABL6, COPS7A, MISP, ANKUB1, BCAS2, PPP1R12B, MSMP, TAPBP, NEFM

Column: pone.0191701.s005.xlsx-S1_Focal_sCNAs-Unnamed_146
Genes (20): LRRC19, NCF2, NEFL, NPHS1, PGP, HMGCR, TBCC, SPATA31A3, S1PR1, TAS2R9, WDR75, CROCC, GUCA1C, WARS2, TESC, ADSS1, PLK5, LEKR1, NCBP3, LRRC8A

Column: pone.0191701.s005.xlsx-S1_Focal_sCNAs-Unnamed_147
Genes (20): NOL6, TTC8, AKAP19, IQCB1, TSR1, CEPT1, TONSL, NTF4, TCF19, RIC8B, NDUFS2, C2CD4C, EIF2D, SPATA31A5, INPP5E, TMEM212, TAS2R8, HMGCS1, GREP1, PUM1

Column: pone.0191701.s005.xlsx-S1_Focal_sCNAs-Unnamed_148
Genes (19): CEP104, EFNA1, TICAM1, MOB3B, TCP11, PABPC1, DZIP3, ZFP62, PIAS3, NEK2, NUCB1, NKX3-1, HMMR, NHLRC4, TAS2R7, TC2N, APPL2, NPDC1, DHX33

Column: pone.0191701.s005.xlsx-S1_Focal_sCNAs-Unnamed_149
Genes (21): UQCC4, TAS2R13, CAAP1, TRIM49D2, PPP1R11, C3orf80, VAV3, SESTD1, PLSCR3, SLC24A4, TSC22D2, NHLH1, KLHL21, KCNV1, CNTNAP3B, HNRNPAB, PAFAH1B3, EFNA3, CBY3, BARHL1, SBNO1

Column: pone.0191701.s005.xlsx-S1_Focal_sCNAs-Unnamed_150
Genes (19): ERMP1, NLGN2, ODF1, TEAD3, C19orf25, SVOP, LAMTOR5, SLC35E2B, PEG3, HNRNPH1, SH3GLB2, STAU2, SLC25A29, NID1, ANKRD44, EFNA4, TOMM70, TAS2R10, JMJD8

Column: pone.0191701.s005.xlsx-S1_Focal_sCNAs-Unnamed_151
Genes (20): ATP8B3, NIT1, DEGS2, ZNF804A, CELSR2, HRH2, ZBTB40, PEPD, REXO4, P2RY14, IFI44, TFAP2B, MTBP, TNFRSF11B, PRSS41, CIMIP2B, TAS2R14, ZBTB4, IFT74, STAB2

Column: pone.0191701.s005.xlsx-S1_Focal_sCNAs-Unnamed_152
Genes (17): DKK4, ZCCHC8, CXCL16, MFN2, IFT70A, POLR3C, DDR2, DOLPP1, ELF3, CLEC4A, ATOSB, SMC4, DIRAS1, OPRK1, PLAUR, TNF, HSD17B4

Column: pone.0191701.s005.xlsx-S1_Focal_sCNAs-Unnamed_153
Genes (17): TXNIP, PCM1, C1QTNF8, HSPA4, ELK4, COX17, FXYD1, PTPRU, PDCD1LG2, ZNF555, MARS2, NVL, TRAPPC1, POLR3B, HEBP1, BHLHE22, KCNT1

Column: pone.0191701.s005.xlsx-S1_Focal_sCNAs-Unnamed_154
Genes (19): GPR107, DOCK8, AP4B1, GOLT1B, PBX1, CD96, GSC, PDE7A, MRPS28, ALOXE3, CHFR, ORMDL1, HSPA9, ENSA, FXYD3, PTX4, ANKRD24, TNXB, CELA3A

Column: pone.0191701.s005.xlsx-S1_Focal_sCNAs-Unnamed_155
Genes (18): CBARP, SRR, PDGFRL, NDST1, SERPINA12, OSBPL6, WSB2, KCNMB2, PHTF1, ZCCHC7, CDK18, WASF2, EPHX1, POLD1, MRPL13, CRISP2, DERA, PRDM12

Column: pone.0191701.s005.xlsx-S1_Focal_sCNAs-Unnamed_156
Genes (18): KRTAP12-2, HTR1A, PRIMA1, PDC, DIABLO, NXN, POLR2I, HINT2, STAG1, AHCYL1, TULP1, EPRS1, MRPL15, ING4, CARD9, ENPP2, ANGPTL7, OR4F29

Column: pone.0191701.s005.xlsx-S1_Focal_sCNAs-Unnamed_157
Genes (21): TFG, PFDN2, MIS12, PARD3B, DDX31, HNRNPR, PITPNM2, LRP12, POU2F2, CEP128, INSYN2B, HTR4, DDX47, VARS1, TMED7-TICAM2, SMIM24, PENK, SPMIP6, WDR3, ESRRG, KRTAP12-1

Column: pone.0191701.s005.xlsx-S1_Focal_sCNAs-Unnamed_158
Genes (20): ST3GAL6, KRTAP10-10, METTL16, MAN1A2, PLAG1, EP400, CCDC154, RRM2B, MRPL51, NUP35, IK, NIBAN2, IQCJ, ETV3, PPP2R1A, PFKFB2, TTC7B, VEGFA, SRRM1, PIGO

Column: pone.0191701.s005.xlsx-S1_Focal_sCNAs-Unnamed_159
Genes (18): PPP5C, DHX37, CNKSR1, IFI44L, ZNF76, PLAT, SYNE3, IL3, PHF23, CASP12, EXTL2, CIMAP1D, MTERF3, PIGC, TYW5, MRPL41, POLQ, CLEC1B

Column: pone.0191701.s005.xlsx-S1_Focal_sCNAs-Unnamed_160
Genes (18): PLEC, PRKCG, FBRSL1, CLEC1A, BBLN, PIGR, UBE4B, EML5, F3, RBM45, ARHGEF39, ALDH1L1, ADAMTSL5, ZNF165, TLCD3A, IL4, DNAJB4, PI15

Column: pone.0191701.s005.xlsx-S1_Focal_sCNAs-Unnamed_161
Genes (18): ZC2HC1A, F5, KRTAP10-4, IL5, PNOC, TPD52L3, CTC1, TRIM26, ADAM30, DDX55, TMPRSS9, C1RL, PIK3C2B, PDIA5, MAD2L2, EHMT1, ICA1L, PRRG2

Column: pone.0191701.s005.xlsx-S1_Focal_sCNAs-Unnamed_162
Genes (19): PMP2, PTGES2, ERGIC2, KLK7, NUDT14, NDUFS7, RFTN2, ZNF184, LACTB2, TRPV4, TOPBP1, IL6ST, NDEL1, CD160, IL33, PDPN, KRTAP10-6, F13B, PKP1

Column: pone.0191701.s005.xlsx-S1_Focal_sCNAs-Unnamed_163
Genes (19): KRTAP10-7, HHLA2, PLA2G4A, KLK6, POLB, KLRF1, GLMN, PEAK3, IL7R, FCER1A, DMAC1, ZSCAN26, URM1, LHX5, KHDRBS1, KCTD18, PITPNM3, RMDN1, CCDC197

Column: pone.0191701.s005.xlsx-S1_Focal_sCNAs-Unnamed_164
Genes (18): ZNF706, KRTAP10-9, POLR2K, SERPINA11, ZKSCAN8, SUDS3, FCER1G, EMC6, KLK10, PLXNA2, WBP11, GMEB1, IL9, AIF1L, CEMP1, FLACC1, ADAMTSL1, FSTL1

Column: pone.0191701.s005.xlsx-S1_Focal_sCNAs-Unnamed_165
Genes (18): CPO, FCGR1A, C12orf43, TMEM8B, KRTAP10-1, ZSCAN9, DDX20, PRRX1, MRPL3, ONECUT3, POU5F1B, PSG1, IL12B, GOLGA7, RILP, UCK1, TM7SF3, NUDC

Column: pone.0191701.s005.xlsx-S1_Focal_sCNAs-Unnamed_166
Genes (16): MEX3D, POU2F1, IL13, CLCA4, KRTAP10-11, PSG2, PDCD10, UHRF2, GARNL3, VPS33A, TEKT1, SLCO1C1, MASP2, MDH1B, UBR5, PPP2CB

Column: pone.0191701.s005.xlsx-S1_Focal_sCNAs-Unnamed_167
Genes (17): RSRC2, FCGR2A, DUSP19, FILIP1L, PSG3, HASPIN, TAF1L, MTF2, PLEKHA5, NTNG2, AZIN1, IRF1, PPP2R2A, SRSF10, PPOX, KRTAP10-2, PRRC2A

Column: pone.0191701.s005.xlsx-S1_Focal_sCNAs-Unnamed_168
Genes (17): RNF13, PRSS57, UTS2, NTNG1, ARID3C, KRTAP10-5, MANSC1, AACS, FCGR2B, PPP3CC, BAG6, PPP2R5A, PRRC2B, PSG4, ATP6V1H, ISL1, ZMYND15

Column: pone.0191701.s005.xlsx-S1_Focal_sCNAs-Unnamed_169
Genes (18): PRELP, CAMKK1, PLPP7, DDX54, MGLL, KRTAP10-8, RPP25L, GPANK1, TAPBPL, PSG5, FCGR3A, PKIA, WDR47, RER1, IQCJ-SCHIP1, ITGA1, OTUD6B, ANKAR

Column: pone.0191701.s005.xlsx-S1_Focal_sCNAs-Unnamed_170
Genes (17): PSG6, PRKDC, SLC25A47, MAGOHB, MRAS, DDX39B, ZDHHC12, SPATA31G1, KRTAP10-3, RCAN3, USP33, RPAIN, PROX1, SNTG1, ITGA2, NOC4L, FCGR3B

Column: pone.0191701.s005.xlsx-S1_Focal_sCNAs-Unnamed_171
Genes (17): RNF38, KRTAP12-3, GDAP1, PSEN2, ITK, FDPS, FAM117B, MIGA2, B3GNT4, TMEM107, FAM90A1, ABHD16A, PSG7, PLIN5, COPG1, PTK2, CLCC1

Column: pone.0191701.s005.xlsx-S1_Focal_sCNAs-Unnamed_172
Genes (16): PSG9, KCNMB1, PDP1, GLIPR2, SLITRK3, FH, CEP170B, ADGRL2, FIBCD1, RESF1, TCTN1, ZSWIM2, PTGS2, NAA38, KRTAP12-4, SLC39A7

Column: pone.0191701.s005.xlsx-S1_Focal_sCNAs-Unnamed_173
Genes (18): KRTAP10-12, BTBD8, QSOX1, TEDC1, PEX2, CCDC183, OGFOD2, FLG, CNGB3, ZNF385B, PSG11, NEURL4, PLEKHG6, HSD17B8, NLGN1, LINGO3, PADI2, KCNN2

Column: pone.0191701.s005.xlsx-S1_Focal_sCNAs-Unnamed_174
Genes (16): ZNF594, DNAI7, ARRDC5, FMO1, ESRP1, CCDC85C, LYPLA2, KIF2A, MYH15, SLC35A3, PTPN7, RAB2A, PSMC4, PPP1R1C, VPS37B, OR2H2

Column: pone.0191701.s005.xlsx-S1_Focal_sCNAs-Unnamed_175
Genes (16): PTPN14, SPRING1, FMO2, PLCH1, CCDC91, LRRC8B, TMEM141, PSMD8, TNPO1, NELFE, BPNT2, RAD21, LINGO2, SGO2, HES7, PARK7

Column: pone.0191701.s005.xlsx-S1_Focal_sCNAs-Unnamed_176
Genes (16): LCP2, LPAR3, FMO3, STYK1, RP1, PTGIR, TTC39B, TMEM70, CATSPERT, SERPINA9, TCTN2, LST1, CTRC, TMCC1, SPATA22, PTPRC

Column: pone.0191701.s005.xlsx-S1_Focal_sCNAs-Unnamed_177
Genes (17): PDZRN3, PLA2G7, SAXO1, MVB12B, LECT2, PLIN4, OXR1, PTPRH, ETNK1, RPL7, GPR155, DDAH1, NAA25, PEX19, ACOT7, TXNDC17, FMO4

Column: pone.0191701.s005.xlsx-S1_Focal_sCNAs-Unnamed_178
Genes (16): FREM1, RAB4A, DNAJC8, NBPF14, RPL8, FAM171B, SLC8B1, TFEB, PVR, GPRC5D, FMO5, THAP1, TEKTIP1, LIFR, DYNC2I2, TNIK

Column: pone.0191701.s005.xlsx-S1_Focal_sCNAs-Unnamed_179
Genes (16): RWDD3, PLXND1, RABIF, H4C9, RPL30, NECTIN2, SAPCD2, CLSTN1, BRD10, ARMC1, FMOD, RNF34, LMNB1, TMEM88, FAR2, COX8C

Column: pone.0191701.s005.xlsx-S1_Focal_sCNAs-Unnamed_180
Genes (16): TMEM250, H2AC13, C2orf69, RPS20, RELB, SAT2, AKR7A3, UBE2W, DNAJC13, NR5A2, ASPG, RBBP5, ZZZ3, LNPEP, CCDC92, INTS13

Column: pone.0191701.s005.xlsx-S1_Focal_sCNAs-Unnamed_181
Genes (15): PTPN22, RPL18, LOX, HNRNPA3, LAPTM4B, MTERF2, ACKR1, REN, LRSAM1, SDC2, SPEN, H2AC15, SMYD4, U2SURP, ATF7IP
